Paper: PMC9509640 (part 1 of 2)
Source: Rummagene, which extracts columns of genes from supplementary tables. Genes are given as human symbols even where the study used another organism, and not in the table's order.

Column: 13058_2022_1540_MOESM6_ESM.xlsx-11A-Unnamed_7
Caption: confidence copy number alterations and structural variants for each of the PDXs (Additional file **6**)  Additional file 6: Table S11. List of copy number alterations and identified in the PDXs
Genes (156): CSF1, KMT2E, RHEB, ZBTB18, PAK4, ZNF746, INHBA, PRSS1, RECQL4, CDKN1B, SH2B3, CSMD3, LRRK2, GLI1, MAP3K14, IL6, HDAC9, MARK1, MAGI2, CD58, PREX2, TPM3, HMGA2, HEY1, PLEKHA8, SMO, H3-5, ZC3HAV1, ERC1, DDX11, IKBKE, BCL10, SOX17, RCSD1, TIAM2, TUSC3, TBX3, MDM2, ARNT, FLG, IMMP2L, BCL9, CREB3L2, PTK2, CSMD1, RGL1, NCSTN, EYS, MAD1L1, RBM28, GMIP, FAIM2, PAF1, SGCE, JAZF1, FOXK1, FCGR2B, ELN, NACA, MET, MTDH, MAP3K9, FZD9, RAB35, BCL7A, CCN6, CDC73, NAV3, PRKDC, NFE2L3, MYOC, PCLO, TRAF5, LFNG, SMYD3, DPP6, PTPRN2, TRIM24, HDAC2, SLCO1B1, SOCS2, NEGR1, IKZF1, RAB25, KCNB2, PTPRO, NOTCH2, COL22A1, RIMS2, MRPS28, KRAS, DIS3L2, AFDN, PTP4A3, PAPPA2, GRM5, CDK6, TACC1, TDG, CRLF2, RBM15, CHD1L, ETV6, KRT73, ZBTB16, KDM5A, SMG5, GATA4, BTG1, USH2A, RYR2, ACVR1B, PRRX1, MNX1, GNA12, CDK4, PPP1R3A, EPHB4, NBN, PTGS2, LRIG1, PPP2R2A, NCOA2, PBX1, CHD7, PIK3CG, RELN, KMT2C, NELL2, VDR, SLC25A13, TSHR, DDIT3, FRS2, NDRG1, ABL2, PTPRD, ETV1, ELK3, ATF1, ADGRB1, NOD1, HOXA3, ATF7IP, HIF1A, RARG, IGF1, HOOK3, WRN, ERBB3, EPHA1, EGFR, PTPN6, CUX1, MYC, AKT3

Column: 13058_2022_1540_MOESM6_ESM.xlsx-11B-Unnamed_7
Caption: confidence copy number alterations and structural variants for each of the PDXs (Additional file **6**)  Additional file 6: Table S11. List of copy number alterations and identified in the PDXs
Genes (229): KTN1, TRIM27, MRPS28, CACHD1, PPP6C, TFG, HLA-A, MAFA, BCL10, STAT4, ROBO1, DCUN1D1, FSTL5, ETV1, PROSER1, PML, CHN1, ZMYND11, JARID2, STAG1, HDAC9, PRDM2, SLC31A1, KIT, CNTN4, ADGRB1, NFE2L3, TDG, CYP1B1, CDK6, HEY1, YWHAQ, PAX3, FBXW7, RNF213, GRB2, KRT73, GNAS, PRRX1, SMYD3, IMMP2L, CDC73, ZNF384, TBC1D4, APH1A, DMP1, SLC44A5, JUN, POLH, MAP3K2, NCAPD3, TGFBR2, FLG, PDE4D, EPAS1, SSTR1, ABCB1, UGT1A1, PAX8, MYOC, BCL11A, JAZF1, NCAPH2, EIF5A2, PRSS1, MSI2, NFE2L2, CXCR4, TFPT, MARK1, XBP1, TENM2, MLH1, PPP2R1A, LASP1, CDH11, LRP1B, FAT3, SOCS2, RARB, GPC5, SEC31A, BTG1, EPHA5, RECQL4, PPP1R3A, SHH, INHBA, FAT1, HLF, RBFOX1, CD33, EPHA6, MECOM, HIF1A, RIMS2, SET, INPP4B, FH, FLT1, LRIG1, SPEN, CNTRL, EPHB1, NOTCH1, SLIT2, PSIP1, PKHD1, ANKRD17, CADM2, GABRA6, FOXA1, SYK, MLF1, PDS5B, CDK8, FCGR2B, ADGRL3, NEGR1, TRAF2, PTK2, APC, MAP4K4, U2AF2, ACVR1, GNA12, H3-5, KRAS, TEC, ITK, FGF10, RNF20, HMGA2, MYC, NDRG1, TLR4, ROBO2, PRDM16, RAP1GDS1, RPL5, FANCL, PTPRN2, ELK3, CDKN2AIP, GABRG1, BRCA2, AFDN, CDH20, TAS2R3, MAD1L1, BCL6, LCP1, PGR, NFKB1, NFKBIA, ARID2, RXRA, SNCAIP, KDM2B, HSP90AB1, OGFR, BCL7A, IKBKE, GUCY1A2, MAP3K1, PAPPA2, GSK3B, EP400, DPP6, PTPRO, CSMD1, NTRK1, SMG1, MLLT3, BRD3, CHD7, SPRED1, IKZF1, PTPA, SSBP2, MAGI2, MYH9, PLCG2, EGFR, CSMD3, PTP4A3, CDH6, USH2A, LPP, ETV6, NEDD9, BPTF, MTDH, NCSTN, PIK3R1, RAB35, EPHA3, HRAS, FNBP1, CBLB, RBM10, SMAD4, ERCC4, TRAF5, MYCL, LRRK2, PAX5, KLF6, USP9X, NELL2, CBX8, TNFRSF14, PTPRD, MYH11, DDX11, HDAC2, TNFRSF11A, SRSF2, SLCO1B1, POU1F1, GRIN2A, PCLO, WRN, POLQ, ALK, XPC, CABLES1, ARHGAP26, FANCM

Column: 13058_2022_1540_MOESM6_ESM.xlsx-11C-Unnamed_7
Caption: confidence copy number alterations and structural variants for each of the PDXs (Additional file **6**)  Additional file 6: Table S11. List of copy number alterations and identified in the PDXs
Genes (294): MAP3K13, ADGRL3, ETV4, TDG, SOCS2, COL1A1, SLC34A2, HPSE2, PRSS1, MAPK3, MAP3K2, ZNF703, PPP2R2A, FGF10, KDM5C, GABRB3, ARHGAP26, FOXA2, BTG1, IL2RA, EREG, ROBO2, SF3B1, GAS7, LIFR, WWOX, TOP2A, CYLD, FGF14, EHF, MAML1, GATA3, CEP57, RIMS2, CHN1, ERC1, PTP4A3, RARB, FBXW7, EPHA6, USP9X, GRM5, SPRED1, MYC, ETS1, CEBPA, AMER1, PAX5, TNFRSF11A, AFDN, SLCO1B1, ADGRB1, HSP90AA1, LRRK2, PPP1CB, CUX1, NFKB1, DCK, EIF4A2, KLHL6, GRIN2A, CDA, SPEG, CAMTA1, SEC31A, PTEN, PTP4A1, MAPK10, CDH20, TENM2, RPL22, PRKG1, STAG1, FSTL5, GRB2, RANBP2, IL6, MACROD2, HECW2, MAP3K9, BTLA, ZNF227, CTNNB1, MAP4K4, PALB2, YWHAQ, SLX4, ADAMTS12, SLC31A1, EML4, SLIT2, NUTM1, RCSD1, ATF1, SDHA, ZHX2, SSBP2, HDAC9, PCDH15, PSMB1, CCN6, PRKN, PCLO, AR, SOX17, DCUN1D1, EPHA5, MAGED1, TSHR, CDH2, TAF1, JAG1, ASXL1, HMCN1, FANCF, PHGDH, CEP43, SMAD3, EPHB6, FOXO3, SIRT3, ADGRA2, MAGI2, ZNF746, MAPK8, ETV1, DMD, RECQL4, ZMYND11, CHD6, SMARCB1, PREX2, MLLT10, IKZF1, CBLB, MALT1, RBM10, CNTN4, FHIT, LPP, SH3GL1, ETV6, CTNNA3, HNF1B, DDX3X, INPP5D, ERBB4, TFG, EPHA3, ITK, STRN3, CDK8, ABL2, IRS2, EGFR, APH1A, CUL2, AKT3, MIB1, NELL2, RXRA, TRIP11, TEC, ACVR1, PAPPA2, INSR, TRIP12, EP400, PML, ZEB2, CHEK1, ZNF384, DIS3L2, CHD7, ANKRD17, PTK2, FGFR2, PLCG2, PCBP1, LAMA2, WAC, MSN, CDK6, WSB1, BDH1, ING1, FAT3, FAS, E2F3, PIK3R1, GMPS, LRIG1, IMMP2L, KCNB2, SLC1A2, CAD, HYDIN, BDNF, RUNX1, PRF1, S1PR2, DMP1, RAF1, FANCM, HDAC2, ELK3, TUBB3, CYP19A1, SBDS, PRKDC, ARID1B, BCL6, IL21R, DPP6, CSMD3, WT1, MTDH, WRN, RAB35, GART, FLG, CDH1, SRC, HMGA2, CCDC88A, GPC5, NCOA4, HIF1A, ABCB11, FOLR2, CXCR4, SH2B3, SMYD1, TBL1XR1, HIP1, NCAPD3, NFKBIA, CD22, ACVR2A, SSX2, FOXP1, LAMA1, CDH11, CLASP1, ANKRD12, NBN, MYH9, CDH6, NCOA2, RELN, H3C2, GABRA6, KTN1, IGF1R, CTNNA1, FADD, SMARCA2, TSHZ3, UGT1A1, TIAM2, U2AF2, CIC, DCLRE1C, FLYWCH1, NOD1, FCGR2B, XPC, CSMD1, TNFRSF14, PTPRN2, NDRG1, LRP1B, ZC3HAV1, MAPK1, EPHB1, ARHGAP35, PNP, KLF6, BCL2, SMC1A, TNFRSF10A, INHBA, TGFBR2, ASXL2, NOTCH1, MGMT, INPP4B, MAP3K6, CHD2, CLTCL1, GUCY1A2, KRAS, KDM5A, MKI67

Column: 13058_2022_1540_MOESM6_ESM.xlsx-11D-Unnamed_7
Caption: confidence copy number alterations and structural variants for each of the PDXs (Additional file **6**)  Additional file 6: Table S11. List of copy number alterations and identified in the PDXs
Genes (123): GNA11, USH2A, PDE4D, ANKRD17, SET, MTDH, CDC73, HDAC4, NCOA2, PTP4A3, MAFA, GRIN2A, ERC1, E2F3, NBN, ETV1, KDM2B, U2AF2, INHBA, TBC1D4, JUN, ADAMTS12, FANCA, NEDD9, IKBKE, RIMS2, TENM2, EPHA5, FAM135B, EPHB4, MYH9, FH, PTPN6, CELSR3, NFKBIA, EPOR, ERG, PTTG1IP, COL22A1, KEAP1, MYC, INSR, ELF3, NCAPH2, GABRB3, IKBKB, USP9X, PIK3R3, DCK, MALT1, POLA1, IKZF1, CSMD1, PRKDC, STRN3, IL6, MTO1, ELL, LFNG, NDRG1, MAP2K2, ING1, MAP2K1, MYOC, IGF1R, DMD, PREX2, NCSTN, GPC5, CLIP2, CDH10, BTK, TRAF5, EGFR, PRDM9, MEF2B, CSMD3, MAD1L1, RCSD1, RAC1, KCNB2, IRS2, FGF10, NOD1, ARNT, ZNF384, RHOA, SSTR1, PHGDH, CHD7, TMPRSS2, JAZF1, PTK2, EPS15, CUX1, TNFRSF11A, EREG, CDH6, PRRX1, STAG2, MEF2C, SDHA, NEGR1, PAPPA2, SMYD3, AKT3, TRAF3, ABL2, RECQL4, AKT1, TTLL5, RUNX1, MARK1, SNCAIP, RYR2, SOX17, SMARCA4, CDH20, SACK1A, FGFR3, TIE1, HDAC9, ADGRB1

Column: 13058_2022_1540_MOESM6_ESM.xlsx-11E-Unnamed_7
Caption: confidence copy number alterations and structural variants for each of the PDXs (Additional file **6**)  Additional file 6: Table S11. List of copy number alterations and identified in the PDXs
Genes (182): WDCP, ANKRD12, SDHB, BCR, NOTCH1, GRM3, B2M, DMD, FOXA2, RIMS2, DCK, H2BC12, PTPRD, CNTN4, MTOR, CABLES1, TBX3, WSB1, BDNF, DDR2, SNRK, GABRA6, NOD1, SMC2, GART, TSHZ2, MARK1, EPPK1, STAG1, FANCE, RELN, ZNF384, PROSER1, CSMD3, GNAS, LCP1, CD58, PAK1, ARHGAP26, CDH2, HDAC4, ACVR1, BTK, MITF, TENM2, DLL1, ZBTB16, PIK3CD, PTEN, PML, PRRX1, CDK6, IKZF1, BTG1, NTRK2, UGT1A1, EYS, IGF1, ECT2L, KRT73, KTN1, LRIG1, TBC1D4, DIS3L2, DDX1, KLF6, PIK3C3, CADM2, IKBKE, ZHX2, FANCF, IL6, EXT1, SNCAIP, ABCC2, CSF1, EGFR, TLR4, CD36, ADGRB1, MECOM, WAC, HLF, PAX8, HGF, NAV3, LRRK2, BIRC6, HMGA2, MET, MAP4K4, ERC1, TNFRSF14, LAMA1, JUN, HSP90AA1, SERPINA1, CHN1, ATRX, GET3, USH2A, HNF1B, RBM15, SLC44A5, ETV4, RNF20, GPHN, SETBP1, PKHD1, PAX3, BARD1, H3-5, CDH1, SYK, CEP43, JAZF1, PDE4D, NCAPH2, ZNF521, NDRG1, KLF5, ABCB1, U2AF2, TAS2R3, PAPPA2, PPP1CB, HDAC9, EML4, CRLF2, USP9X, ARID5B, PAK3, HOOK3, SERPINB3, RPN1, PCLO, FUBP1, ZNF24, MAP2K1, SUZ12, ASXL2, MAGI2, OGFR, TSHR, LRP1B, GSTM1, FOXP1, AFDN, ETV1, LAMA2, NELL2, MACROD2, RGL1, RPL5, MYH9, TAL1, SMAD2, BCL10, SOX9, SMARCB1, CDC50A, PSMB1, BCL9, FHIT, MYO5B, CDC73, JARID2, IMMP2L, PRKN, WWOX, MAD1L1, CCNE1, SHH, PTK7, CLTCL1, ZMYND11, PHGDH, TRAF3, HIF1A, MYOD1, FLG, RYR2

Column: 13058_2022_1540_MOESM6_ESM.xlsx-11F-Unnamed_7
Caption: confidence copy number alterations and structural variants for each of the PDXs (Additional file **6**)  Additional file 6: Table S11. List of copy number alterations and identified in the PDXs
Genes (209): BRSK1, ZBTB2, BRD3, CUX1, BCL11A, HDAC9, GABRB3, CDK8, SSTR1, CDK6, ERCC4, MRPS28, NCAPH2, CBLC, ATG5, ADGRB1, GNAQ, FADD, MAP3K9, MSI2, ZEB2, BDH1, AGBL4, SHPRH, RHEB, EPHB4, ZNF536, CSMD3, CDH20, RELN, IKZF1, SYNE2, SYK, WWOX, PAK2, ECT2L, NTRK2, MYH9, SCN5A, TEC, PAK1, PAX5, MRAS, DCUN1D1, PPP2R1A, CTNNB1, OMD, MPHOSPH8, EPHA1, TRAF3, ARHGEF12, SUZ12, BCL11B, CD33, RXRA, PHGDH, GTF3C4, RAC1, SETBP1, LMO1, KLHL6, NCOA2, NCOA3, U2AF2, RARB, USP9X, SLIT2, CNTN4, AURKA, NCSTN, JAG1, TTLL5, DIS3L2, KDM2B, GPHN, KTN1, SDHA, FANCM, MLLT3, RALGDS, HDAC2, LAMA2, PTP4A1, CDH6, BTK, SIN3A, PRSS1, TFPT, IL6, ZNF384, HEY1, KDM4C, IMMP2L, TIAM2, MAML1, WRN, RNF213, SETD3, MED12L, STRN3, TBL1XR1, CCN6, FOXA2, MAP3K2, TSC1, SIRT3, TRIP12, ADGRL3, SMARCA1, NFE2L3, TGFBR2, ARID1B, MYB, RAF1, POLQ, CBX8, GTSE1, TENM2, MAGI2, G6PD, SLC34A2, DKC1, NR4A3, KCNB2, HDAC4, PNP, RBFOX1, MAP4K4, TLR4, PRRX1, SNRK, PTPRD, PTP4A3, PIK3CA, RSPO3, CLASP1, LRP1B, PRDM9, PTPRN2, ARHGAP35, DDX3X, PKHD1L1, CXCR4, HSP90AA1, GATA2, FHIT, ERBB4, GSK3B, SGK1, GRM5, SRC, FOXO3, MTDH, GUCY1A2, PCDH15, SLC31A1, HIP1, TRAF2, DUSP22, SOX2, ETV1, RANBP2, MECOM, MACROD2, MYC, SRSF2, ANKRD17, LRIG1, CFL1, ERCC2, BPTF, NOD1, KAT6A, PKHD1, NIN, TSHR, LCP1, FZD9, PREX2, ACVR2A, GPC5, FAT3, TSHZ3, PSIP1, NDRG1, TNFRSF11A, EGFR, MAP3K13, RBM10, FLG, DPP6, CEBPA, ING1, FCRL4, KMT2C, GABRA6, CUL3, H2BC5, WAC, CD22, MALT1, CSMD1, ZNF746, CDH10, RIMS2, NOTCH1, GRIN2A, FGF10, CCNE1

Column: 13058_2022_1540_MOESM3_ESM.xlsx-6A-Unnamed_7
Caption: SVs, we also identified copy number alterations in these cell line models (Additional file **3**)  Additional file 3: Table S6. List of copy number alterations identified in the cell line models
Genes (271): HIP1, GATA4, PPM1D, TDG, RPS27, NOD1, PREX2, GATA3, TIAM2, RPL5, AFDN, TMPRSS2, CCDC6, NCOA2, DTX1, PGR, SNX31, BTK, ARID2, TENM2, PTPRD, MLLT3, EXT2, HNF1A, RFLNA, NELL2, FOLR2, MAP2K7, MED13, PPP6C, CDK4, KDM2B, NT5C2, IKZF1, FRS2, ACVR1B, ABL2, RAB35, CREB3L1, ARID1B, SNRK, HGF, DTX4, FAT3, JAZF1, MYOC, ADNP, ACTB, KLF6, RUNX1, ARID5B, SMAD2, CUX1, MDM2, CYLD, PDE4D, TET1, KRT73, NUP93, KRAS, ZMYND11, CYP19A1, CLP1, RAD21, DPYD, ITK, MAD1L1, TRIM37, RXRG, TOP1, FLG, GUCY1A2, MTDH, GTF3C4, ANKRD12, MCL1, SPARC, DDB2, AURKA, BRD3, MARK1, DDX10, SOX17, CTNNA3, PCDH15, SLIT2, TNFRSF14, TRAF2, GABRG1, WT1, SMC2, NCSTN, SLC44A5, USH2A, PLEKHA8, CDC73, HMGA2, NAV3, ARNT, ASXL1, FANCF, TBX3, KDM2A, CHD7, RYR2, MLH1, TBL1XR1, NFE2L3, STRN3, INSR, RCSD1, IL6, DCLRE1C, IKBKE, CEP57, PRKG1, ETV1, ZNF132, MGMT, ARHGAP26, LAMA2, SPTBN2, BDH1, ZNF521, ARHGEF12, ZMIZ1, TNK2, MACROD2, RSPO2, ELF3, SOX9, SDHA, TP53INP1, CLIP2, BDNF, PBX1, MAP3K13, FLCN, ATF7IP, LRP1B, PC, MAP3K1, TPM3, RSPO3, ERC1, SACK1A, ETV6, CD79B, ADGRL3, GNA13, BAG4, TLR4, CDH2, GRM5, FHIT, FSTL5, LIFR, FNBP1, CSMD3, MS4A1, DDX11, EP400, MMS22L, PTTG1IP, PRKAR1A, CFL1, IGF1, RARG, FAM135B, CADM2, KMT2A, NCOA3, MAPK8, PAK1, RECQL4, PRRX1, SET, NCOR1, FADD, CHD2, OSMR, HDAC9, SOCS2, ZHX2, TLL2, TRIP12, CLTC, SRC, PIK3CA, TAL2, ELK3, PTPA, PRDM2, KCNB2, SBDS, APH1A, IL6ST, FZD9, ZFP91, MYO5B, PKHD1L1, BRIP1, RAC1, ADGRB1, PAPPA2, RGL1, SSTR1, RXRA, IMMP2L, TENM3, LRRK2, WWOX, FGF10, OGFR, ATM, SFTPA1, MAPK8IP1, MAFA, ABCB1, FOXK1, CNTRL, NCAPH2, NOTCH1, MALT1, BTG1, NCAPD3, H3-5, TRIM33, SYK, YWHAZ, DDR2, SLC31A1, CEP43, PRKDC, ELN, TLX1, NBN, WRN, SGK1, EGFR, ETS1, EPHB4, INHBA, HDAC4, CD36, FOXA1, IL2RA, TRAF5, GRM3, CSMD1, MYC, ARFRP1, SMAD4, PASK, EPHA5, MAGI2, NEGR1, HOOK3, EPHA7, HPSE2, HDAC2, GNAS, SOX2, HLA-A, PIK3CG, PCLO, LYN, NCOA4, GABRA6, CTNNB1, NDRG1

Column: 13058_2022_1540_MOESM3_ESM.xlsx-6B-Unnamed_7
Caption: SVs, we also identified copy number alterations in these cell line models (Additional file **3**)  Additional file 3: Table S6. List of copy number alterations identified in the cell line models
Genes (195): MAGED1, MED12L, PRRX1, MARK1, SRSF2, SSTR1, ZMIZ1, PRKAR1A, CD58, RAC1, SMG5, WSB1, IKZF3, HGF, SOX9, EYS, TNK2, KCNB2, SMAD4, NCOA2, GRM3, HDAC9, TRAF5, MACROD2, JAG1, AURKA, ARNT, IRF4, RAD21, CNTN4, JUN, ARID5B, INHBA, BPTF, SLC25A13, RAB35, FGF14, CTNNA1, IKBKE, SMC4, PPP1R3A, TGFBR2, ABL2, IRS2, PRF1, ETV1, MAGI2, MSN, MAPK7, DMD, MAP3K3, ADNP, EPHB4, ITPR3, RNF213, CAMTA1, BCL6, ADA, GRB2, HYDIN, PARP1, RGL1, SUZ12, MYO5B, IMMP2L, FANCB, PSMD2, EGFR, JAZF1, MET, NCOA3, ZRSR2, XPC, RAP1GDS1, MLH1, BRCA1, SACK1A, H3-3A, RIMS2, SETD3, E2F3, CDC73, ARHGAP26, SRC, ERCC5, TET1, EIF1AX, CD36, PTK2, JARID2, RUNX1T1, EXT1, CADM2, LPP, GAB2, CCDC6, TAL1, DDR2, PCLO, GNAS, FLG, DMP1, FOXK1, FCGR2B, ELF3, MAD1L1, MAP2K4, MYD88, HMGA1, BCOR, SOCS3, TENM2, MYOC, SCN5A, PCDHGA1, PTPRD, SLIT2, CDK6, POLA1, GMPS, NBN, EIF4A2, ING1, KDM6A, AGBL4, NFKB1, ACTB, TET2, CHD1L, OGFR, KMT2E, SSX2, NFE2L3, AMER1, PLCG2, ELP2, TENT5C, SLC34A2, CDH1, RCSD1, PIK3CG, DDR1, ZHX2, SMO, FOXA2, TP53INP1, CLIP2, TNFRSF14, LEF1, SBDS, SGCE, TLL2, BCL9, EPHB3, PKHD1L1, RELN, SETBP1, SFTPA1, AR, RPL5, NEDD9, PIK3CD, HIP1, CUX1, RBM28, PAPPA2, ELN, IKZF1, HPSE2, HOXA3, GABRG1, IL6, ATRX, PLEKHA8, CTNNA3, FZD9, USH2A, MLF1, MAP3K13, GAS7, SOX2, TRIP11, BCL10, RSPO2, MAP2K6, RPL22, TEC, HNF1B, YWHAB, CSMD3, PIK3R3, SPTA1, MYC, PIK3CA, NOD1

Column: 13058_2022_1540_MOESM3_ESM.xlsx-6C-Unnamed_7
Caption: SVs, we also identified copy number alterations in these cell line models (Additional file **3**)  Additional file 3: Table S6. List of copy number alterations identified in the cell line models
Genes (159): GRB2, FCGR2B, VEZF1, PREX2, BIRC2, SLC1A2, PTPRD, PIK3R3, BMPR1A, NBN, CSF1, RGL1, MAPK7, SIRT3, RAD21, PTCH2, RAB35, FLG, RRM2B, EPHA6, MAP2K4, NCAPH2, SACK1A, MAP3K8, PAX5, MAP3K3, PRKDC, GAS7, WWOX, AURKA, GATA4, GPC5, CLTC, MTO1, WRN, COL1A1, KCNB2, NEGR1, HSD3B1, EXT2, NCOA3, LRP1B, KIF5B, ZHX2, MTDH, RSPO2, ZRSR2, WSB1, NUP98, DPYD, NCOR1, HPSE2, MGMT, BIRC7, TENM3, MAP3K14, NCOA2, PPP2R2A, CCND3, COL22A1, NDRG1, ZNF132, EPS15, CDC50A, SFTPA1, MAFB, SOX2, SOX17, BRCA1, ADAMTS12, HIF1A, RFLNA, ARFRP1, PRKN, CEP43, DLL1, CSMD3, PCBP1, FLCN, BCL10, PIM1, GNAS, EIF1AX, LRRK2, ADGRB1, PTP4A3, CNTRL, FANCD2, MYCN, VHL, RIMS2, PRDM16, TET2, CUL2, MYC, EPHB6, SWAP70, ZNF668, JAK1, TP53INP1, RUNX1T1, ZMIZ1, RCSD1, UBE3A, XPO1, EXT1, GABRG1, PRSS1, TP53, PTK2, PKHD1L1, POLA1, MYO3A, NCOR2, FANCE, STRADA, FSTL5, CHD8, ABI1, MRPS31, BDNF, DDR2, EPHA5, PNP, STAT5B, AFDN, ABCC2, EHF, TRAF5, SRC, MAFA, KTN1, JUN, ETV4, CTNNA1, CHD7, ADNP, RASSF1, PSMB1, CSMD1, NEDD9, DTX1, YWHAB, TET1, GNA13, OGFR, XPC, ADGRL3, ASXL1, MAML1, ADA, FANCB, RALGDS, RECQL4, WAC, MYD88, RNF213, PRDM2, FAM135B

Column: 13058_2022_1540_MOESM3_ESM.xlsx-6D-Unnamed_7
Caption: SVs, we also identified copy number alterations in these cell line models (Additional file **3**)  Additional file 3: Table S6. List of copy number alterations identified in the cell line models
Genes (270): ARNT, LCK, MARK1, JUN, HNF1B, ITK, POLK, ETS1, CBFA2T3, FHIT, EYS, ZBTB16, DPYD, FCGR2B, ANKRD12, MAP2K7, EPHA5, SMAD4, PIK3R3, GRID1, KCNB2, ERG, FANCE, MAGI2, HPSE2, INSR, HDAC9, ZNF227, SIRT3, LAMA1, ARHGAP4, PGR, PAK1, ADGRL3, SSTR1, CILK1, IL6, EML4, HDAC4, ROBO2, IRS2, RAB23, RCSD1, PKHD1, AFDN, MLLT3, PLCG2, ASMTL, FSTL5, PRELID1, MLLT10, YWHAZ, SLC44A5, EPHA6, MCL1, GRB2, GABRG1, LAMA2, PRDM2, WWOX, TNFRSF17, LCP1, CEBPA, SLCO1B1, TDRD9, MYCL, TLR4, HMGA2, RYR2, TBX3, FAT3, DDR2, CD52, FUBP1, CBLC, CPAMD8, HMGA1, PTPRN2, CYP2B6, IKBKE, RFLNA, FGFR4, TYMS, SGK1, FBXO31, CTNNA1, KDM4C, FANCF, CKS1B, KDM6A, ETV1, PDE4D, TSHR, BCL2A1, ARHGEF12, PAFAH1B2, AGBL4, NRAS, FLG, MAP3K7, SOX9, PAPPA2, MTO1, BDNF, DPP6, MYH11, PPP1CB, SLC34A2, PTPRD, PRRX1, SDHD, PIK3C3, RUNX1T1, CYC1, TPM4, GPC5, IKZF1, RPL5, DMP1, SRSF2, TMPRSS2, GART, PRDM16, PSIP1, HDAC2, ING1, NUP93, IRF8, SBDS, CARD11, ABL2, TET2, NCSTN, DUSP9, EPAS1, TAL1, CDH2, GRM5, PNP, APH1A, TTLL5, PRKAR1A, NEDD9, ARID1B, TRAF5, E2F3, INHBA, OR5L1, PLEKHA8, TNFRSF14, GPHN, EXT2, KRAS, AKT1, CCN6, NFE2L3, EPHA3, HLF, MAD1L1, BIRC6, ARID1A, ERCC5, DMD, DDB2, IGF1, NTRK3, EGFR, HSP90AB1, SOCS2, NAV3, MAP4K3, CDH11, WDCP, SNX31, RUNX1, MYB, RIMS2, GNAS, JARID2, BCL10, WRN, FH, HMCN1, WT1, CAD, ROBO1, LPP, RECQL4, SDHA, FOXK1, EPOR, LEF1, CSMD1, GRIN2A, CSMD3, RAC1, SMYD3, GET3, CDH20, RSPO3, TRIM27, NEGR1, EHF, TENM2, NOD1, ELF3, CDC50A, TP73, LRRK2, ADGRB1, FGF14, DCLRE1C, SLIT2, P2RY8, RBFOX1, AKT3, PAK4, MAP2K6, CLP1, PRKN, LGALS7, BTG1, PREX2, TIAM2, USH2A, FOXP1, JAZF1, MDN1, MAGED1, KCNK17, MYOC, PCSK7, RGL1, GUCY1A2, PIK3CA, BRD2, CYLD, MMS22L, CD19, MSI2, SHPRH, MSH6, NCAPD3, FANCB, CNTN4, FGFR2, NCOA2, PAX5, SLC1A2, GABRA6, XRCC1, LYL1, CDC73, ACTB, EXOSC6, RAP1GDS1, MAPK3, IL6ST, CADM2, TUSC3, YWHAQ, TENM3, SNRK, CEP43, ZFP91, HYDIN, ECT2L, KMT2C, FOXO3, HIP1

Column: 13058_2022_1540_MOESM3_ESM.xlsx-6E-Unnamed_7
Caption: SVs, we also identified copy number alterations in these cell line models (Additional file **3**)  Additional file 3: Table S6. List of copy number alterations identified in the cell line models
Genes (256): ROBO1, HIF1A, CEP43, RNF20, DMD, USH2A, APH1A, ZMYND11, NAV3, FHIT, PPM1D, SWAP70, NR4A3, CLASP1, RBFOX1, TMPRSS2, NFE2L3, CTCF, KMT2A, IL2RA, JAG1, SMAD4, MYC, IRF8, PTGS2, KLF5, TOP1, NCOR1, PTK2, PTPRD, EPHB1, KDM2A, FGFR4, CD1D, INSR, TENM2, CHD2, AURKA, ACTB, SOX9, VDAC2, MED12L, AFF4, KMT2C, SSBP2, NCAPH2, BRIP1, MAP3K14, FCRL4, TRAF5, PRELID1, PTTG1IP, FGFR2, TDRD9, XBP1, EIF5A2, WRN, GOLGA5, NDRG1, ETV4, ELP2, CDK8, PAPPA2, MRAS, HLF, EPPK1, GATA4, RAD21, CDC73, SDHA, WWOX, NBN, RECQL4, SPOP, NCOA3, FAH, ADNP, PRDM16, FLT4, TLR4, ERG, MAPK3, AFDN, BDH1, ZNF746, LRP1B, GRIN2A, ARID2, TBX22, SMYD1, NFKBIA, GPHN, PRKN, PRKAR1A, STK26, CDH10, GNAQ, NUTM1, PAK2, CXCR4, SOCS2, ARNT, CYP19A1, ARID1B, FBXO31, GRB2, MSN, DCUN1D1, ADA, ROBO2, CFL1, PTPRN2, ERCC4, MSI2, RIMS2, PDE4DIP, FAT1, TUSC3, GRM5, CBFA2T3, SCAPER, SPRED1, CDK4, CDX2, GPC5, RARB, MYOC, HMGA2, PKHD1L1, CEP57, SACK1A, MAP3K2, GTSE1, IKBKE, ESR1, GNAS, RAF1, NGFR, MAP2K7, EXT2, SLC45A3, CLTC, GATA2, STAG1, MACROD2, TP53INP1, SMARCA4, PML, TTLL5, RAC1, OGFR, MAD1L1, PRDM9, PCDH15, PRKCI, PROSER1, TENM3, GPC3, CTNNA1, MCL1, PRRX1, ELF3, FH, FOXA1, NTRK1, ZNRF3, FLG, MTDH, APC, PCBP1, HSP90AA1, AKT1, BPTF, MAML1, FAT3, MYH9, MDM2, ARFRP1, RPS27, BRPF1, LCP1, PTCH2, RGL1, PGR, HNF1B, CNTRL, B2M, PRDM2, BRCA1, TRIM37, MAPK8IP1, LPP, PDS5B, FLYWCH1, PCM1, CHD8, PIK3R1, PHF6, SUZ12, CNTN4, SIN3A, SYK, RUNX1T1, RPN1, MAGED1, GMPS, CDKN1B, SETD3, PAK1, SMC2, MAPK9, HECW2, TSHZ2, ANKRD12, ATRX, MAPK7, NTRK2, CD36, TDG, RYR2, BOC, FRS2, MALT1, CRABP2, KDM6A, TSC2, CSMD1, CDH1, SHH, UACA, XPC, ZHX2, TIAM2, PLCG2, PPP2R2A, KLF6, FLCN, TAL2, ABL2, TP73, GATA3, TBC1D4, ACVR2A, TGFBR1, RHEB, MAP3K13, YWHAB, BRCA2, CARD11, TBL1XR1, RUNX1, AMER1, OR5L1, CD58, SLC31A1, RPL5
